Paper: PMC2878135
Gene lists read by software from the paper's tables and supplementary files (Rummagene). Names were converted to human gene symbols, whatever the organism studied; row order is not kept.

Column: v1.xml-Table_3-Gene
Genes (11): CHRNA1, CHRNA10, CHRNA2, CHRNA4, CHRNA6, CHRNA7, CHRNA9, CHRNB1, CHRNB2, CHRNB3, CHRNE
